Paper: PMC11006663 (part 1 of 2)
Source: Rummagene, which extracts columns of genes from supplementary tables. Genes are given as human symbols even where the study used another organism, and not in the table's order.

Column: 42003_2024_6143_MOESM1_ESM.pdf-8-ADH1B
Genes (8): CAMK2G, CDKN1A, CHRNA1, FASN, GDE1, KIF13A, MAPK9, MYOM1

Column: 42003_2024_6143_MOESM1_ESM.pdf-8-CHRNA1
Genes (8): ACTA1, ADH1B, ANKH, CAMK2G, CDKN1A, FASN, HIBADH, TPM2

Column: 42003_2024_6143_MOESM2_ESM.pdf-1-DEG
Genes (14): ADH1B, AOX1, CD163, CHRNA1, CYP4B1, FADS1, FASN, GLRX, HMOX1, HSPA1A, HSPA1B, MGST1, PDE3B, PRKCD

Column: 42003_2024_6143_MOESM2_ESM.pdf-2-DEG
Genes (15): AOX1, CD163, CHRNA1, CYP4B1, DPP9, ERRFI1, F13A1, FADS1, FASN, GLRX, MGST1, PDE3B, PLIN1, PRKCD, VSIG4

Column: 42003_2024_6143_MOESM2_ESM.pdf-3-DEG
Genes (12): ADH1B, AOX1, C1QB, CD163, CPM, F13A1, FABP4, FADS1, FASN, MGST1, PRKCD, PYGL

Column: 42003_2024_6143_MOESM2_ESM.pdf-4-DEG
Genes (15): ADH1B, AOX1, C1QB, CD163, CHRNA1, CNTFR, F13A1, FADS1, IGFBP3, KRT10, LYVE1, MGST1, PRKCD, TKT, VSIG4

Column: 42003_2024_6143_MOESM5_ESM.xlsx-General_myopathy-genes
Genes (767): AAMDC, ABCB4, ABCC2, ABHD2, ABR, ACACB, ACADM, ACAT1, ACE, ACHE, ACKR3, ACLY, ACOT11, ACOX2, ACTA1, ACTA2, ACTN2, ACTN3, ADAM19, ADAM22, ADAM23, ADAMTSL2, ADAMTSL3, ADAMTSL4, ADAMTSL5, ADCY1, ADGRA2, ADH1B, ADHFE1, ADSS1, AEN, AFF3, AGAP2, AGL, AGMAT, AGPAT2, AIF1, AIFM2, AIG1, AKAP12, AKNA, AKR1C1, AKR1C2, AKR1C3, ALDH1A1, ALDH5A1, ALDH7A1, ALDOA, ALKBH7, AMOT, AMPD1, ANGPT1, ANK1, ANKH, ANO5, ANP32B, ANPEP, ANTXR2, ANXA2, AOC3, AOPEP, AOX1, AP5B1, APBA1, APLNR, APMAP, APOBEC2, AQP7, ARHGAP1, ARHGAP24, ARHGAP9, ARHGEF4, ARHGEF6, ASB14, ASB15, ASPA, ASPN, ASPNAT, ATAD2, ATP1A1, ATP1B4, ATP2A1, ATP2A2, ATP2B2, ATP5F1A, ATP5F1D, ATP5MC1, ATP5MC3, ATP5PO, ATP8B1, AURKA, AZIN2, BAZ1A, BCAM, BCAT1, BCL6B, BCR, BHLHE41, BICD1, BID, BIN2, BIN3, BMAL1, BNIP3L, BPHL, BTG2, BTN3A1, BZW2, C10orf71, C1QA, C1QB, C1QC, C1R, C1orf198, C3orf18, CA3, CACNA1S, CALML6, CAMK2A, CAPN3, CAPN5, CARD6, CARNS1, CASP3, CASQ1, CAV2, CAV3, CAVIN3, CAVIN4, CC2D2A, CCDC137, CCDC141, CCDC80, CCN2, CCND1, CD163, CD248, CD36, CDC25B, CDH13, CDH23, CDH5, CDH6, CDK18, CDKN1A, CDKN2C, CDNF, CELF2, CEP170B, CEP85, CERCAM, CFAP46, CFAP58, CFD, CHLSN, CHRNA1, CIROZ, CITED4, CKM, CKMT2, CLCN1, CLEC3B, CLIC5, CMBL, CNN1, CNNM4, CNOT12, CNTFR, COL11A2, COL15A1, COL1A2, COL21A1, COL5A1, COL6A1, COL6A2, COLGALT2, COQ10A, COX7A1, CPAMD8, CPE, CPM, CPTP, CREB5, CSPG4, CSRP1, CSRP3, CTNNA3, CTNNBIP1, CX3CL1, CXCL12, CYB5R5, CYBA, CYBC1, CYC1, CYLD, CYP4B1, CYP4X1, DBI, DBP, DCLRE1C, DDX39A, DENND2A, DHRS7C, DIXDC1, DLL1, DNAJA4, DNAJC1, DOCK11, DOCK2, DOK5, DPP9, DPT, DPYSL3, DUSP10, DUSP26, DUSP28, DYNC2I2, DYRK1B, ECH1, ECHDC2, ECRG4, EDNRA, EFEMP2, EFR3B, EGLN2, EMC10, EMCN, EML1, EN1, ENC1, ENDOD1, ENO3, EPB41L1, ERICH1, ERRFI1, ESR1, ESRRG, ETFB, EVL, EXOC6, EXTL1, EYA1, EZR, F10, F13A1, FAAH, FABP4, FADS1, FADS2, FAM149A, FAM217B, FAM78A, FASN, FASTK, FBLN2, FBP2, FBXL22, FBXO32, FBXO40, FGD2, FGL2, FHL1, FHL2, FHOD1, FHOD3, FILIP1L, FITM1, FKBP3, FKBP5, FLRT2, FN1, FNDC5, FRAS1, FREM1, FREM2, FSD2, FYB1, FYCO1, G0S2, GADD45A, GALNT15, GALNT16, GAREM2, GAS2, GAS7, GATA3, GATM, GBP2, GGT5, GLIPR2, GLRX, GNAO1, GNG7, GOT1, GOT2, GPAM, GPRASP2, GPT, GPT2, GPX3, GRIP2, GSTA4, GYPC, GYS1, H2BC12, HACD2, HCFC1R1, HCLS1, HDAC9, HFE, HIBADH, HIBCH, HIC1, HLTF, HMCN2, HMOX1, HOMER2, HSDL2, HSPA1B, HSPB6, HYAL1, IDH2, IDI2, IFIT1, IFIT3, IFT27, IGF1, IGF2, IGFBP3, IGFBP7, IGSF3, IKZF1, IL11RA, IL17D, IL17RD, IL6R, INMT, IRAK1, IRAK4, IRS1, ISLR, ITGAM, ITGB1BP2, ITGB2, ITGB6, ITIH5, ITM2A, ITM2C, ITPK1, IVD, JAK2, JAM2, JPH2, JUNB, KATNIP, KAZALD1, KBTBD12, KCNA5, KCNA7, KCND3, KCNJ12, KCNT1, KIAA1755, KIF2A, KIF3B, KITLG, KLF4, KLF5, KLHDC3, KLHL13, KLHL31, KLHL33, LACC1, LAMA4, LAMB3, LAPTM4B, LAPTM5, LCP1, LDAF1, LDB3, LDHD, LDLR, LDLRAD3, LGALS3BP, LGMN, LIMK1, LMCD1, LMOD1, LMOD2, LMOD3, LONRF2, LONRF3, LOXL2, LPL, LRRC20, LRRC38, LRRC39, LSP1, LTBP4, LUM, LYVE1, LYZ, MACROD1, MAGI1, MAMSTR, MAN1A1, MAN1C1, MAN2B1, MAOB, MAP3K14, MAP3K6, MASP1, MATN2, MB, MBNL3, MBOAT2, MBP, MDFIC, MDH1, MEF2C, MEOX1, MEOX2, MEST, MFAP4, MFAP5, MGST1, MGST3, MICAL3, MIEF2, MMP14, MN1, MOB3A, MPC1, MPP7, MPPED2, MRC2, MSR1, MSS51, MYADM, MYBPC1, MYBPC2, MYH1, MYH2, MYH6, MYH7, MYH7B, MYL1, MYL11, MYL12A, MYL2, MYL3, MYL6B, MYLK2, MYLK3, MYLK4, MYOC, MYOM1, MYOM2, MYOT, MYOZ1, MYOZ2, MYOZ3, NABP1, NAGLU, NCKAP1L, NDUFA1, NDUFA13, NDUFA9, NDUFB10, NDUFB3, NDUFB7, NDUFC1, NDUFS1, NDUFS7, NDUFS8, NEK10, NID1, NID2, NINL, NIPAL3, NIPSNAP3B, NKAIN1, NKAIN2, NME4, NMRK2, NNT, NOS1, NPHP1, NR3C2, NR4A1, NR4A3, NRAP, NREP, NRP1, NTN4, NUDT6, NUPR1, OAF, ODF2, OLFML1, OLFML2A, OLFML2B, OSBPL7, OSBPL8, P2RY1, PABPC1, PAIP2B, PAK1, PARVG, PATJ, PCDH12, PCOLCE, PCSK6, PCYOX1, PDE3B, PDE4B, PDGFB, PDK2, PDK4, PDLIM2, PDP1, PERM1, PFKFB1, PFKP, PGD, PHKG1, PHLDA1, PHYH, PI16, PIK3C2B, PIK3R5, PKD1L1, PKIA, PKM, PLAC9, PLCB1, PLCL1, PLEKHG5, PLEKHM1, PLIN1, PLK2, PLN, PLXNA4, PLXNB1, PLXNC1, PMEPA1, PMVK, PNMA1, PNPLA4, PPARG, PPL, PPM1J, PPP1R14A, PPP1R16A, PPP1R3A, PPP1R3B, PPP1R3C, PPP2R3A, PRELP, PRICKLE1, PRKAR1B, PRKAR2B, PRKCD, PRKCQ, PROSER3, PROX1, PRSS23, PRUNE2, PSMB10, PSTPIP2, PTGDS, PTGFRN, PTP4A3, PYGL, PYGM, PYROXD2, QDPR, RAB3IP, RAB8B, RASD2, RASGRP3, RASIP1, RASL12, RBL1, RCSD1, REEP1, REEP2, RELB, REPS2, RETREG2, RFTN1, RFX2, RGS3, RHOBTB1, RHOG, RNF144B, RNF150, RNF157, RNF215, ROGDI, RPGR, RPL3, RPL3L, RSAD2, RSPO3, RTN2, RTN4, RUNX1, RXRG, RYR3, SAMD14, SAMHD1, SATB2, SBK1, SCARA3, SCN2B, SCN4B, SCP2, SCUBE2, SDHA, SDHB, SEC14L5, SEC31B, SELENOM, SELENOW, SEMA3B, SEMA3C, SEMA5A, SEMA6C, SEMA6D, SFRP2, SFT2D2, SGCG, SH3BGR, SH3KBP1, SHISA2, SIRPA, SIRT2, SIRT7, SLC16A1, SLC16A10, SLC16A7, SLC1A5, SLC25A1, SLC25A11, SLC25A12, SLC25A25, SLC25A30, SLC25A34, SLC25A36, SLC25A4, SLC29A1, SLC2A11, SLC2A3, SLC2A4RG, SLC2A5, SLC36A2, SLC38A1, SLC38A10, SLC39A11, SLC41A1, SLC4A4, SLC7A6, SLC8A1, SLC9A1, SLCO5A1, SLFN5, SLIT3, SLITRK4, SLN, SMAD7, SMAP2, SMCO1, SMPX, SMTNL1, SMYD1, SOAT1, SOD2, SOX17, SOX9, SPON2, SRGAP3, SRPK3, SSC5D, SSX2IP, STAT5A, STK17B, STOX2, SUCLA2, SUOX, SYK, SYN2, SYTL2, TBC1D16, TCAP, TCEA3, TET1, TFPI, TGFB2, TGFB3, TGFBR3, TGIF1, THBD, THBS4, THSD4, THY1, TIMP4, TKT, TLCD2, TLN2, TMEM108, TMEM131L, TMEM143, TMEM182, TMEM38A, TMEM43, TMEM52, TNC, TNNC1, TNNC2, TNNI1, TNNI2, TNNT1, TNNT3, TNXB, TOB1, TOP1MT, TP53INP2, TPI1, TPM1, TPM2, TPM3, TPM4, TPPP3, TRAK1, TRIM56, TRIM63, TRIM7, TSKU, TSPOAP1, TSPYL1, TTC3, TUBA1A, TUBA1B, TUBA1C, UBA7, UCKL1, USP6NL, VDAC1, VDAC3, VEGFB, VGLL2, VIPR2, VSIG4, VWA7, VWA8, WDR62, WNT11, XPO4, ZDHHC11B, ZNF331, ZNF519, ZNF575, ZNF618, ZNF710, ZNF765, ZSWIM4

Column: 42003_2024_6143_MOESM5_ESM.xlsx-CDM-genes
Genes (823): AAMDC, ABCB4, ABRA, ACADM, ACAT1, ACE, ACHE, ACLY, ACOT11, ACOX2, ACSS3, ACTA1, ACTA2, ACTC1, ACTN2, ACTN3, ACTN4, ADA2, ADAM19, ADAM23, ADAMTS5, ADAMTSL2, ADAMTSL5, ADCY1, ADH1B, ADPGK, ADSS1, AGL, AGMAT, AGPAT2, AGTR1, AHNAK2, AIF1, AIFM2, AIG1, AKAP12, AKR1C1, AKR1C2, AKR1C3, ALDH1A1, ALDH1A2, ALDH1A3, ALDH5A1, ALDOA, ALDOC, AMOT, AMPD1, AMPH, ANK1, ANKRD1, ANKRD13B, ANKRD2, ANKRD33B, ANO5, ANP32B, ANPEP, ANTXR2, ANXA2, AOC3, AOPEP, AOX1, AP5B1, APBA1, APBB2, APLNR, APMAP, APOBEC2, APOLD1, AQP7, ARHGAP24, ARHGEF1, ARHGEF4, ARHGEF6, ARMCX1, ARRB2, ARVCF, ASAH1, ASB14, ASB15, ASB5, ASPA, ASPNAT, ATAD2, ATP1B2, ATP1B4, ATP2A1, ATP2B2, ATP5F1A, ATP5IF1, ATP5MC1, ATP5ME, ATP8B1, AURKA, BASP1, BAZ1A, BCAM, BCAR3, BCAT1, BCL6B, BCR, BHLHE40, BHLHE41, BICD1, BIN3, BMAL1, BMP1, BNIP3L, BPGM, BPHL, BTG2, BTN3A1, BZW2, C10orf71, C11orf96, C1QA, C1QB, C1QC, C1R, C1S, C3orf18, CA3, CACNA1A, CACNA1C, CACNA1S, CALML6, CAMK2A, CAPN3, CARMIL1, CARNS1, CASQ1, CASQ2, CAV3, CAVIN3, CAVIN4, CBX6, CC2D2A, CCDC141, CCDC69, CCN1, CCND1, CD14, CD163, CD36, CDC25B, CDH13, CDH6, CDK18, CDK9, CDNF, CELF2, CEP112, CEP170B, CEP85, CFAP46, CFAP58, CFL2, CHFR, CHLSN, CHPF, CHRNA1, CIART, CIROZ, CKB, CKM, CKMT2, CLCN1, CLCN5, CLDN5, CLEC3B, CLIC5, CNN1, CNNM4, CNOT12, CNTFR, CNTN4, COBLL1, COL15A1, COL21A1, COL27A1, COLGALT2, COQ10A, CORO7, COX15, COX7A1, COX7B, COX8A, COXFA4L2, CPE, CPM, CPNE2, CPTP, CREB5, CRYAB, CSRP1, CSRP3, CST3, CTNNA3, CTSK, CX3CL1, CXCL12, CXCL14, CYBC1, CYBRD1, CYC1, CYP26B1, CYP4B1, CYP4X1, DBI, DBP, DCLRE1C, DDAH1, DDO, DHRS7C, DIXDC1, DLG3, DLL1, DMTN, DNAAF5, DNAJA4, DNAJB4, DNAJC1, DOCK11, DOCK2, DOK5, DPP4, DPT, DRAM1, DUSP1, DUSP26, DUSP28, ECH1, ECRG4, EDNRA, EFR3B, EGLN2, EGR1, EMC10, EMILIN2, EML1, EMX2, ENAH, ENDOD1, ENO3, ENPP2, ENTREP1, ERLIN1, ESR1, ESRRG, EXOC6, EXOSC7, EXTL1, EYA1, F10, F13A1, FAAH, FADS1, FADS2, FAM149A, FASN, FASTK, FAXDC2, FBP2, FBXL22, FBXO3, FBXO32, FBXO40, FBXW7, FEZ2, FGD2, FHL1, FHL2, FHL5, FHOD1, FHOD3, FIBIN, FIGN, FILIP1L, FITM1, FKBP3, FLNA, FLRT2, FOXP2, FRAS1, FREM1, FREM2, FRY, FSD2, FXYD1, FYN, GALNT10, GALNT15, GAPDH, GAS2, GDPD5, GLRX, GLT1D1, GOLIM4, GOT1, GOT2, GPAM, GPRASP2, GPT, GPT2, GREB1L, GRIP2, GSTM2, GTF2E2, GYPC, GYS1, H2BC12, HACD2, HBEGF, HCFC1R1, HDAC9, HEPH, HERC1, HEXB, HHATL, HIVEP1, HK2, HLTF, HMCN2, HMOX1, HOMER2, HOOK2, HOXA7, HOXC10, HSPA2, HSPB6, HSPB7, IDH2, IDI2, IFI44L, IFIT1, IFIT3, IGDCC4, IGF1, IGF2, IGFBP3, IGSF9B, IKZF1, IL11RA, IL16, IL17D, IL6R, INMT, INPP4B, IRAG1, IRAK4, IRS1, IRX3, ITGA11, ITGAE, ITGAM, ITGB1BP2, ITGB2, ITGB5, ITGB6, ITIH5, ITPK1, JAK2, JPH2, JUN, JUNB, KALRN, KATNIP, KBTBD12, KCNA2, KCNA5, KCNAB1, KCND3, KCNJ12, KCNMB1, KIAA1671, KIF2A, KIF3B, KLF2, KLF3, KLF4, KLHDC3, KLHL31, KLHL33, KREMEN1, KRT10, LACC1, LAMB1, LAMB3, LAPTM4B, LAPTM5, LBH, LCP1, LDAF1, LDB3, LDHD, LDLR, LDLRAD3, LFNG, LGALS1, LGMN, LIMCH1, LMCD1, LMOD1, LMOD2, LMOD3, LONRF2, LONRF3, LPAR1, LPIN2, LPL, LRRC20, LRRC38, LRRC39, LSP1, LYVE1, MACROD1, MAGED1, MAGI1, MAMLD1, MAMSTR, MAN1A1, MAN2B1, MAN2B2, MAOB, MAPK7, MASP1, MB, MBNL3, MBOAT2, MCAM, MDFIC, MDH1, MEDAG, MEF2C, MFAP3L, MFAP4, MGST1, MGST3, MICAL3, MIEF2, MLXIPL, MMP14, MMP2, MOB3A, MOB3B, MPC1, MPPED2, MS4A6A, MS4A7, MSS51, MTA2, MX1, MYADM, MYBPC1, MYBPC2, MYBPH, MYH1, MYH10, MYH11, MYH2, MYH7, MYH7B, MYH9, MYL1, MYL11, MYL12A, MYL2, MYL3, MYL6B, MYL9, MYLK, MYLK2, MYLK3, MYLK4, MYO9B, MYOM1, MYOM2, MYOM3, MYOT, MYOZ1, MYOZ2, MYOZ3, MYPN, NABP1, NAGLU, NCAM1, NCKAP1L, NDUFA1, NDUFA13, NDUFA3, NDUFB10, NDUFB3, NDUFB7, NDUFC1, NDUFS4, NDUFS6, NDUFS7, NDUFS8, NEB, NEK10, NID1, NINL, NIPAL3, NIPSNAP3B, NKAIN2, NLGN2, NME4, NOS1, NOSIP, NOTCH3, NOVA1, NPHP1, NPR3, NR1D1, NR4A1, NR4A3, NRAP, NREP, NTN4, NTPCR, NTRK3, ODF2, OLFM1, OLFML2A, OLFML2B, OSBPL3, OSBPL7, OTUD1, P2RY1, PABPC1, PACSIN3, PAIP2B, PAPPA, PARM1, PARVG, PATJ, PAWR, PCDH9, PCSK6, PCYOX1, PDE3B, PDE4DIP, PDE5A, PDGFB, PDLIM2, PDLIM3, PDLIM5, PDLIM7, PDP1, PDZRN3, PEG10, PERM1, PFKP, PGD, PHACTR1, PHF14, PI16, PIK3C2B, PIK3R5, PINK1, PKIA, PKM, PLCB1, PLCE1, PLEKHH1, PLIN1, PLK2, PLN, PLOD3, PLTP, PLXNA4, PLXNC1, PMEPA1, PNMA1, PNPLA4, POLB, PPARG, PPDPF, PPFIA4, PPIA, PPL, PPM1J, PPP1R14A, PPP1R16A, PPP1R3A, PPP1R3B, PPP1R3C, PPP2R3A, PRDM16, PRDX5, PRELP, PRICKLE1, PRKAG3, PRKAR1B, PRKCD, PRKCQ, PROX1, PRRG1, PRSS23, PSMB10, PSTPIP2, PTGDS, PTPA, PYGM, QDPR, RAB29, RAB3IP, RAB8B, RABGAP1L, RASD2, RASGRP3, RASL12, RASSF9, RBFOX2, RBL1, RBM20, RBPMS2, RCAN2, RCSD1, REEP1, REEP2, REPS2, RERGL, RETREG2, RFTN1, RGS3, RGS6, RHOBTB1, RHOG, RITA1, RNF144B, RNF157, RNF215, RNF34, ROGDI, RPL3L, RSAD2, RSPO3, RTL8C, RTN2, RTN4, RXRG, RYR3, S100A1, SAMD14, SAMHD1, SCN2B, SCN4B, SCUBE2, SDHA, SEC14L5, SELENOW, SEMA3B, SEMA3C, SEMA5A, SEMA6C, SEMA6D, SERPING1, SFT2D2, SGCD, SGCG, SH3BGR, SH3BP4, SH3GL1, SH3KBP1, SHISA2, SIGLEC1, SIRPA, SIRT7, SLC16A1, SLC16A10, SLC16A5, SLC16A7, SLC1A5, SLC20A2, SLC25A1, SLC25A11, SLC25A12, SLC25A25, SLC25A30, SLC25A34, SLC25A4, SLC2A3, SLC2A4RG, SLC37A2, SLC37A3, SLC38A1, SLC38A10, SLC41A1, SLC47A1, SLC4A4, SLC8A1, SLC9A1, SLCO5A1, SLFN5, SLIT3, SLN, SMAD7, SMCO1, SMOC2, SMPDL3A, SMPX, SMTN, SMTNL1, SMYD1, SNCG, SNTA1, SNTB2, SOAT1, SOD2, SORCS2, SORL1, SOX17, SOX9, SPAG7, SPOCK2, SPON2, SRGAP3, SRPK3, SSPN, STAT5A, STK17B, STX2, SUSD2, SUSD5, SYK, SYNE1, SYNPO2L, SYTL2, TAGLN, TANC2, TBC1D16, TCAP, TCEA3, TEPSIN, TFE3, TFRC, TGFB2, TGFBR2, TGFBR3, TGIF1, THBD, THBS1, THBS2, THSD4, THSD7A, THY1, TIAM2, TIMM8B, TIMP4, TKT, TLCD2, TLN2, TLR4, TMC7, TMEM108, TMEM131L, TMEM143, TMEM178B, TMEM182, TMEM214, TMEM38A, TMEM52, TNFRSF1A, TNKS2, TNNC1, TNNC2, TNNI1, TNNI2, TNNT1, TNNT3, TOB1, TOP1MT, TP53INP2, TPI1, TPM1, TPM2, TPM3, TPPP3, TRABD2B, TRAK1, TRDN, TRIM11, TRIM26, TRIM55, TRIM7, TSKU, TSPOAP1, TSPYL1, TUBA1B, TUBG2, TWF2, TXLNB, UCKL1, UNC93B1, UQCR10, UQCR11, USP2, USP6NL, VDAC3, VGLL2, VIPR2, VSIG4, VWA7, VWA8, WDR62, WIPF3, XIRP1, XIRP2, XK, XPO4, ZBTB7B, ZFP36, ZNF106, ZNF217, ZNF331, ZNF575, ZNF618, ZNF668, ZNF710, ZNF765, ZNRF3, ZSCAN31, ZSWIM4

Column: 42003_2024_6143_MOESM5_ESM.xlsx-DM1-genes
Genes (1245): AAK1, AAMDC, ABCA8, ABCC2, ABHD17A, ABHD2, ABI3, ABI3BP, ABLIM1, ABR, ACAA1, ACADM, ACE, ACHE, ACKR3, ACOT11, ACOX2, ACSM5, ACTA1, ACTA2, ACTN2, ACTN3, ADA2, ADAM17, ADAM19, ADAM22, ADAM33, ADAMTS1, ADAMTS10, ADAMTS2, ADAMTSL2, ADAMTSL3, ADAMTSL4, ADCY1, ADGRA2, ADH1B, ADHFE1, ADM, ADORA1, ADPRHL1, ADSS1, AEBP1, AEN, AFF3, AGAP2, AGL, AGMAT, AGPAT2, AGPAT4, AGRN, AIFM2, AIG1, AK1, AKAP12, AKR1C1, AKR1C2, AKR1C3, AKR7A2, ALDH1A1, ALDH5A1, ALDH7A1, ALDOA, ALDOC, ALKBH7, AMOTL1, AMPD1, ANGPT1, ANK1, ANKH, ANKRD1, ANKRD12, ANKRD29, ANKRD36B, ANKRD6, ANKRD9, ANKS1A, ANO1, ANP32B, ANXA2, ANXA3, ANXA6, AOC3, AOX1, AP5B1, APBA1, APBB2, APLNR, APMAP, APOBEC2, APOBEC3C, APOD, APOL1, AQP1, AQP7, AR, ARAP3, ARHGAP18, ARHGAP22, ARHGAP25, ARHGAP29, ARHGAP31, ARHGDIB, ARHGEF12, ARHGEF15, ARHGEF16, ARHGEF4, ARHGEF6, ARID5B, ARMC5, ARRB1, ARSA, ASAP2, ASB14, ASB15, ASPA, ASPN, ASS1, ATOH8, ATOSB, ATOX1, ATP11B, ATP1A1, ATP2A1, ATP2B2, ATP2B4, ATP5F1D, ATP5MC2, ATP5MC3, ATP8B1, ATP9A, ATPAF1, AVPR1A, AZIN2, B2M, BACH1, BAG3, BAHD1, BAIAP3, BANF1, BAZ1A, BCAM, BCL2, BCL6B, BGN, BHLHE41, BICRA, BID, BIN3, BLOC1S2, BLTP3B, BMAL1, BMP2K, BMP5, BNIP3L, BPHL, BPNT2, BST2, BTN3A1, BTN3A2, BTN3A3, BZW1, BZW2, C10orf71, C1QB, C1orf115, C1orf198, C3orf18, CA4, CACNA1C, CACNA1S, CACNG1, CADM2, CADM3, CALHM5, CALM3, CAMK1D, CAMK2A, CAMK2G, CAPN3, CAPN5, CAPZA1, CARD10, CARNS1, CARS2, CASP3, CASQ1, CAV1, CAV2, CAV3, CAVIN1, CAVIN2, CAVIN3, CBFB, CC2D2A, CCDC102A, CCDC137, CCDC141, CCDC69, CCDC80, CCN1, CCN5, CCND1, CD151, CD163, CD248, CD34, CD36, CD74, CD82, CD9, CD93, CDC37L1, CDC42EP3, CDH13, CDH23, CDH5, CDH6, CDIN1, CDK18, CDK6, CDKN1A, CDKN2C, CDNF, CDON, CDR2L, CELF2, CEP112, CEP170B, CEP85, CERCAM, CERS6, CETN3, CFAP46, CFAP58, CFAP61, CFD, CHD4, CHDH, CHLSN, CHMP1B, CHPF, CHPF2, CHRDL1, CHRNA1, CIMIP2B, CIROZ, CITED4, CKM, CKMT2, CLCN1, CLDN5, CLEC14A, CLEC2B, CLEC3B, CLIC5, CLIP1, CLU, CLYBL, CMBL, CMSS1, CNN2, CNOT12, CNTFR, CNTN4, COL11A2, COL14A1, COL15A1, COL5A3, COL6A1, COL6A2, COLEC12, COQ10A, COQ6, CORO2B, CORO6, COX7A1, COXFA4, CPAMD8, CPM, CPQ, CPXM2, CREB3L1, CRIM1, CRIP2, CS, CSF3R, CSPG4, CSRP1, CTNNBIP1, CTSC, CTSD, CTSH, CTSO, CUBN, CXCL12, CYB561, CYB5A, CYB5D2, CYB5R5, CYBA, CYC1, CYGB, CYLD, CYP26B1, CYP4B1, CYP4V2, D2HGDH, DAAM1, DAPK3, DBNDD1, DBP, DCHS1, DCLRE1C, DCUN1D2, DCUN1D3, DDAH2, DDR1, DDX39A, DENND2A, DGCR6L, DHCR24, DHRS7C, DIAPH1, DIXDC1, DLC1, DLG5, DLL1, DLL4, DMRT2, DNAJB11, DNAJC2, DNM1, DNMT3A, DOC2B, DOCK10, DOCK3, DOCK4, DOCK6, DOK5, DOP1B, DPF3, DPP9, DPT, DPY19L1, DPYSL3, DRC4, DSC2, DTX4, DUSP10, DUSP26, DUSP28, DUSP6, DYNC1I1, DYRK1B, ECH1, ECHDC2, ECI1, ECM2, ECRG4, EDNRA, EEF2KMT, EFEMP2, EFNB2, EFR3B, EGLN1, EHD2, EHHADH, EIF2AK3, EIF4A1, EIF5B, ELF4, ELK3, EMC10, EMCN, EMILIN2, EML1, EMP1, EMP3, EN1, ENO3, ENPP1, ENTPD5, EPB41L1, EPB41L2, EPDR1, EPHX2, ERG, ERICH1, ERRFI1, ESAM, ESR1, ETFB, ETFDH, ETS1, EVC, EVL, EXOC6, EXT1, EXTL1, EYA2, F10, F13A1, FAAH, FABP5, FADS1, FADS2, FAHD2A, FAM114A1, FAM117A, FAM124A, FAM149A, FAM171A1, FAM217B, FAM222B, FAM78A, FAP, FASN, FASTK, FAT1, FAXDC2, FBLN1, FBLN2, FBN1, FBP2, FBXL22, FBXO30, FBXO32, FBXO40, FBXO44, FCGRT, FGD5, FGL2, FHOD1, FILIP1L, FITM1, FKBP5, FKBP8, FKBP9, FLI1, FLNB, FLNC, FLT1, FLT4, FMOD, FN1, FNDC5, FRAS1, FREM1, FRMD4A, FRMD4B, FSD2, FSTL1, FXYD1, FXYD5, FXYD6, FYB1, FYCO1, G0S2, GABBR1, GADD45A, GAL3ST4, GALM, GALNT15, GALNT16, GAPDH, GAREM2, GAS7, GASK1B, GATA3, GATM, GBP1, GBP2, GBP3, GBP4, GFPT2, GGT5, GIMAP4, GIMAP7, GLIPR2, GLIS2, GLIS3, GLRX, GLT8D2, GM2A, GNAO1, GNG11, GNG2, GNG7, GOLGA7B, GOT1, GOT2, GPAM, GPD1, GPER1, GPI, GPNMB, GPRASP1, GPRASP2, GPT, GPT2, GPX3, GRIP2, GSTA4, GSTK1, GUCY1A2, GYPC, HACD2, HCFC1R1, HEG1, HELZ2, HEPH, HFE, HIBADH, HIBCH, HIC1, HID1, HIP1R, HLA-A, HLA-B, HLA-C, HLA-DMA, HLA-DPA1, HLA-DPB1, HLA-DRA, HLA-DRB1, HLA-E, HLA-F, HLTF, HMCN2, HMGCL, HMGCLL1, HMOX1, HOXB3, HSD3B7, HSDL2, HSPA12B, HSPB8, HTRA1, HTRA3, HYAL1, ICAM1, ICMT, ID3, IDH1, IDH2, IDI2, IER5, IFI27, IFI44L, IFI6, IFIH1, IFIT1, IFIT2, IFIT3, IFT27, IGF2, IGFBP4, IGFBP6, IGFBP7, IGSF3, IL11RA, IL17D, IL17RD, IL32, IL33, IL6R, INMT, IP6K3, IQGAP1, IQSEC3, IRAK1, IRAK4, IRF1, IRF6, IRS1, IRS2, ISLR, ITGA1, ITGA11, ITGA6, ITGAV, ITGB1BP2, ITGB4, ITGB6, ITIH5, ITM2A, ITM2C, ITPKB, ITPRIP, JAM2, JPH2, KAZALD1, KBTBD12, KCNA2, KCNA5, KCNA7, KCND3, KCNJ12, KCNMA1, KCNMB1, KCNS3, KCNT1, KIAA0513, KIAA1217, KIAA1755, KIF21A, KIF26A, KIF2A, KITLG, KLF2, KLF4, KLF5, KLHDC3, KLHL13, KLHL31, KLHL33, KLHL40, L2HGDH, LACC1, LAMA4, LAMB3, LAPTM4B, LCP2, LDAF1, LDB3, LDLR, LDLRAD3, LDLRAD4, LFNG, LGALS1, LGALS3BP, LGALS9, LHFPL6, LHX6, LIAS, LIMK1, LMOD1, LMOD3, LONRF3, LOXL1, LOXL2, LPL, LRP12, LRRC20, LRRC39, LRRC59, LRRC75B, LRRC8B, LRRC8C, LSP1, LTBP4, LUM, LY6E, MACROD1, MAGI1, MAMSTR, MAN1C1, MAOB, MAP1B, MAP3K14, MAP7D3, MARVELD1, MASP1, MAST4, MATN2, MB, MBNL3, MBP, MCAM, MCC, MCEE, MDFIC, MDH2, MDM2, MEOX1, MEOX2, MEST, METRN, METTL26, MFAP4, MFAP5, MGMT, MGST1, MICA, MICAL3, MIEN1, MLIP, MLKL, MLLT3, MMP15, MMRN2, MN1, MPC1, MPEG1, MPP1, MPP7, MRAS, MRC2, MSR1, MSRB3, MTHFD2, MX1, MX2, MXRA8, MYADM, MYBPC1, MYBPC2, MYBPH, MYC, MYCT1, MYF6, MYH1, MYH11, MYH2, MYH6, MYH7, MYH7B, MYL1, MYL11, MYL2, MYL3, MYL9, MYLK2, MYLK3, MYLK4, MYO18B, MYOC, MYOG, MYOM1, MYOT, MYOZ1, MYOZ3, MZT2A, N4BP3, NABP1, NACA, NAGLU, NAV1, NDNF, NDRG1, NDUFA9, NDUFB10, NDUFB3, NDUFC1, NDUFS1, NDUFS7, NDUFS8, NDUFV1, NEDD4, NEK10, NEK6, NFASC, NFKBIB, NHERF2, NHSL1, NHSL2, NID2, NIFK, NINL, NIP7, NIPAL3, NIPSNAP3B, NKAIN1, NLRC5, NLRX1, NME1, NME4, NMNAT2, NMRK2, NNT, NOP16, NOS1, NOS3, NOTCH3, NOVA2, NPHP1, NPR3, NR3C2, NR4A1, NREP, NRN1, NRP1, NRP2, NT5E, NTN4, NTRK2, NUBPL, NUCB1, NUDT6, NUDT8, NUP88, NXPH3, NYNRIN, OAF, OAS2, OAS3, ODF2, OLFM1, OLFML1, OLFML2B, OSBPL6, OSBPL7, OSBPL8, OSR1, OSTM1, P2RY1, P3H3, PABPC1, PAIP2B, PAK1, PALM, PANX1, PCDH12, PCOLCE, PCSK6, PCYOX1, PDE3A, PDE3B, PDE4B, PDE9A, PDGFB, PDGFD, PDGFRL, PDK2, PDK4, PDLIM2, PDLIM4, PDLIM7, PDP1, PDZRN3, PERM1, PFKFB1, PFKFB2, PFKP, PGM1, PHACTR1, PHC2, PHGDH, PHKG1, PHLDA1, PHLDA3, PHLDB1, PHYH, PI16, PIK3C2B, PKD1L1, PKIA, PKM, PKP2, PLA2G15, PLAC9, PLAGL1, PLAT, PLB1, PLBD1, PLCB1, PLCD3, PLCD4, PLCG2, PLCL1, PLD2, PLEKHA1, PLEKHG1, PLEKHG2, PLEKHG5, PLEKHM1, PLEKHO1, PLGRKT, PLIN1, PLK2, PLN, PLXDC1, PLXNA4, PLXNC1, PMEPA1, PMVK, PNPLA4, PNPLA8, PODN, PODXL, POGLUT3, POMT2, PPDPFL, PPL, PPM1J, PPM1L, PPP1R16A, PPP1R16B, PPP1R1A, PPP1R3A, PPP1R3B, PPP1R3C, PPP2R3A, PRDM5, PRDM8, PREPL, PREX2, PRICKLE1, PRKAR1A, PRKAR1B, PRKCD, PRKCQ, PRMT2IP, PROCR, PROSER3, PRPF38B, PRSS23, PRUNE2, PSD3, PSIP1, PSMB10, PSMB9, PSTPIP2, PTEN, PTER, PTGDS, PTGER4, PTGFRN, PTP4A3, PTPA, PTPRB, PTPRJ, PTPRN2, PUM3, PYGL, PYGM, PYROXD2, QDPR, QSOX2, RAB3IP, RAB8B, RAMP2, RAPGEF5, RARG, RASD2, RASGRP3, RASIP1, RASL12, RASSF3, RCAN1, RCBTB1, RCN3, RCSD1, RECQL, REEP1, REEP2, RELB, REPS2, RETREG1, RFTN1, RFX2, RGL1, RGS11, RGS14, RGS3, RGS5, RHOBTB1, RHOJ, RIGI, RIN1, RIN3, RNASET2, RNF144A, RNF150, RNF215, ROBO1, ROGDI, RPGR, RPH3AL, RPL3, RPL3L, RPS27L, RRP12, RRS1, RSAD2, RTN2, RTN3, RUNX1, RUNX1T1, RUNX2, RXRG, RYR3, S100A13, S100A6, SACM1L, SAMD14, SAMD9L, SAMM50, SATB1, SATB2, SBK1, SCARA3, SCARA5, SCN2B, SCN3A, SCN4B, SCP2, SCUBE2, SDC4, SDHA, SEC14L5, SEC31B, SEC61A1, SEL1L3, SELENBP1, SELENOM, SELENOW, SEMA3B, SEMA5A, SEMA6A, SEMA6C, SEMA6D, SERINC5, SERPINB1, SERPINB9, SERPINE2, SERPINH1, SESN2, SFT2D2, SGCG, SH2D3C, SH3BGR, SH3BGRL3, SH3D19, SH3KBP1, SHFL, SHISA2, SHMT1, SIRT2, SIRT3, SIRT7, SLC16A1, SLC16A10, SLC17A7, SLC24A3, SLC25A1, SLC25A12, SLC25A25, SLC25A30, SLC25A34, SLC25A4, SLC29A1, SLC2A11, SLC2A12, SLC2A3, SLC2A4RG, SLC2A5, SLC35E4, SLC36A1, SLC36A2, SLC37A4, SLC38A1, SLC38A10, SLC3A2, SLC45A4, SLC46A1, SLC4A4, SLC5A6, SLC66A1, SLC7A1, SLC7A6, SLIT3, SLITRK4, SLN, SMAD9, SMAP2, SMARCA2, SMARCC1, SMCO1, SMTNL1, SNCG, SNX7, SOAT1, SOCS4, SOD2, SOD3, SORCS2, SOX17, SOX7, SPARC, SPIRE1, SPOCK1, SPPL2A, SPRY4, SPTBN1, SSC5D, SSH2, SSX2IP, ST3GAL3, ST3GAL4, ST8SIA4, STAM, STAMBPL1, STARD9, STAU2, STIM2, STIMATE, STK17A, STK17B, STMN3, STRN, STXBP6, SULF1, SYN2, SYNGR1, SYPL2, TAF4B, TAGLN, TAGLN2, TBC1D15, TBC1D9, TCAP, TCEA3, TEK, TENM1, TET1, TFPI, TGFB1I1, TGFB3, THBD, THBS3, THBS4, THNSL1, THOC6, THSD4, THY1, TIAM2, TICAM1, TIMP2, TJP2, TKT, TLCD2, TLE2, TLE3, TLN2, TM4SF1, TMEM108, TMEM143, TMEM144, TMEM165, TMEM176A, TMEM182, TMEM183A, TMEM37, TMEM38A, TMEM43, TMEM52, TMEM9, TMX1, TNFAIP2, TNFRSF25, TNFSF10, TNFSF12, TNNC1, TNNC2, TNNI1, TNNI2, TNNT3, TNXB, TP53, TPI1, TPM1, TPM2, TPM4, TPPP, TPPP3, TPRG1, TPST1, TRABD2B, TRAF3, TRAFD1, TRAK1, TRERF1, TRIB1, TRIM21, TRIM22, TRIM38, TRIM56, TRIM63, TRIM7, TRPV3, TSKU, TSPAN18, TSPAN33, TSPOAP1, TSPYL1, TTC3, TUB, TUBA1A, TUBA1C, TXN2, UBA7, UBAP1L, UBE2L6, UCK2, UCKL1, UGGT1, UPF3B, UQCRC2, USB1, USP54, USP6, USP6NL, VASH1, VAV2, VDAC1, VDAC3, VEGFB, VEGFC, VIPR2, VMP1, VSIG10, VSIR, VSTM4, WARS1, WDR62, WEE1, WNT11, WSCD1, XAF1, XPR1, XXYLT1, ZBTB42, ZBTB7B, ZDHHC11B, ZFP64, ZMAT3, ZMPSTE24, ZNF331, ZNF385A, ZNF385B, ZNF385D, ZNF415, ZNF423, ZNF519, ZNF521, ZNF575, ZNF580, ZNF598, ZNF618, ZNF710, ZNF76, ZNF800, ZNRF2, ZSWIM4

Column: 42003_2024_6143_MOESM5_ESM.xlsx-FSHD-genes
Genes (963): AAMDC, ABCB4, ABCC2, ABR, ACACB, ACADM, ACADSB, ACAT1, ACE, ACHE, ACLY, ACOT11, ACOX2, ACTA1, ACTA2, ACTN2, ACTN3, ADAM19, ADAM22, ADAM23, ADAMTS17, ADAMTSL2, ADAMTSL3, ADAMTSL4, ADAMTSL5, ADCY1, ADGRA2, ADH1B, ADHFE1, ADSS1, AEN, AFF3, AGL, AGMAT, AGPAT2, AHNAK2, AIF1, AIFM2, AIG1, AKAP12, AKNA, AKR1C1, AKR1C2, AKR1C3, ALDH1A1, ALDH1A2, ALDH5A1, ALDH6A1, ALDH7A1, ALDOA, ALKBH7, AMOT, AMPD1, ANGPT1, ANK1, ANKH, ANKMY2, ANKRD13B, ANO5, ANP32B, ANPEP, ANTXR2, ANXA2, AOC3, AOPEP, AOX1, AP5B1, APBA1, APBB2, APLNR, APMAP, APOBEC2, APOD, AQP7, AR, ARHGAP1, ARHGAP18, ARHGAP24, ARHGAP29, ARHGAP9, ARHGEF4, ARHGEF6, ARHGEF9, ARID5B, ARRDC2, ASB14, ASB15, ASPA, ASPN, ASPNAT, ATAD2, ATP1A1, ATP1B4, ATP2A1, ATP2A2, ATP2B2, ATP5F1A, ATP5F1B, ATP5MC1, ATP5MC3, ATP5ME, ATP5PO, ATP8A1, ATP8B1, ATPAF1, AURKA, AZIN2, BAZ1A, BCAM, BCAT1, BCR, BGN, BHLHE41, BICD1, BID, BIN2, BIN3, BMAL1, BMP1, BNIP3L, BOLA3, BPHL, BRMS1, BZW2, C10orf71, C14orf39, C15orf61, C1QA, C1QB, C1QC, C1R, C1orf198, C3orf18, CA3, CACNA1S, CACNA2D1, CADM2, CALML6, CAMK2A, CAMK2G, CAPN3, CAPN5, CARD6, CARNS1, CASQ1, CASQ2, CAV3, CAVIN3, CAVIN4, CBX6, CC2D2A, CCDC137, CCDC141, CCDC80, CCND1, CCND3, CD163, CD248, CD36, CD63, CDC25B, CDH13, CDH23, CDH6, CDK9, CDKN1A, CDKN2C, CDNF, CDON, CELF2, CEP112, CEP170B, CEP85, CERCAM, CETN3, CFAP46, CFAP58, CFAP61, CFD, CFL2, CHLSN, CHRDL1, CHRNA1, CIROZ, CITED4, CKB, CKM, CKMT2, CLASP2, CLCN1, CLEC3B, CLIC5, CLYBL, CMBL, CNNM4, CNOT12, CNTFR, COL11A2, COL15A1, COL1A1, COL1A2, COL21A1, COL3A1, COL5A1, COL6A1, COL6A2, COLGALT2, COQ10A, COQ6, COQ7, COX5B, COX6C, COX7A1, COX7B, COX8A, COXFA4, CPAMD8, CPE, CPEB3, CPM, CPNE2, CPTP, CREB5, CSF3R, CSPG4, CSRP3, CTDP1, CTNNA3, CTNNBIP1, CTSD, CXCL12, CYB5R5, CYBA, CYBC1, CYC1, CYLD, CYP4B1, CYP4V2, CYP4X1, DBI, DBP, DCLRE1C, DDX39A, DECR1, DENND1B, DENND3, DEPP1, DGLUCY, DHCR24, DHRS7C, DIXDC1, DLD, DLL1, DMRT2, DNAJA4, DNAJC1, DNAJC2, DNMT3A, DOCK2, DOCK4, DOK5, DOP1B, DPP9, DPT, DPYSL3, DRAM1, DTNA, DTX4, DUSP10, DUSP26, DUSP28, DYNC2I2, DYRK1B, DZIP3, ECH1, ECHDC2, ECRG4, EDNRB, EFEMP2, EFR3B, EGLN1, EGLN2, EHHADH, EIF4A1, EIF4EBP1, ELMOD3, EMC10, EMCN, EML1, EML3, EMP1, ENDOD1, ENO3, ENPEP, ENPP1, EPB41L2, EPDR1, ERICH1, ERRFI1, ESR1, ESRRG, ETV1, EVL, EXOC6, EXTL1, EYA1, EZR, F10, F13A1, FABP4, FADS1, FADS2, FAM149A, FAM217B, FAM78A, FASN, FAT1, FBLN2, FBP2, FBXL22, FBXO3, FBXO32, FBXO40, FGD2, FGL2, FHL1, FHL2, FHOD3, FILIP1L, FITM1, FKBP3, FKBP5, FLRT2, FN1, FNDC5, FRAS1, FREM1, FREM2, FRY, FSD2, FTL, FYB1, FYCO1, G0S2, GAB1, GADD45A, GALNT15, GALNT16, GAREM2, GAS2, GAS7, GATA3, GBP2, GGT5, GLIPR2, GLRX, GLT1D1, GLT8D2, GLUL, GM2A, GNAO1, GNG7, GOLIM4, GOT1, GOT2, GPD1L, GPRASP2, GPT, GPT2, GPX3, GRIP2, GRK3, GSTA4, GSTK1, GYPC, GYS1, HACD2, HCFC1R1, HCLS1, HDAC9, HERC1, HFE, HGS, HIBADH, HIBCH, HIC1, HLTF, HMCN2, HMGCL, HMOX1, HOMER2, HOXA10, HSDL2, HSPA1A, HSPA1B, HSPA2, HSPB6, HYAL1, IBTK, IDH2, IDI2, IFI44L, IFIT1, IFIT3, IFT81, IGDCC4, IGF2, IGFBP3, IGFBP7, IGSF3, IKZF1, IKZF2, IL11RA, IL16, IL17D, IL17RD, IL6R, INMT, IP6K3, IRAK1, IRAK4, IRF7, IRS1, ISLR, ITGAM, ITGB1BP2, ITGB2, ITGB5, ITGB6, ITIH5, ITM2A, ITM2C, ITPK1, IVD, JAK2, JAM2, JPH2, KALRN, KATNIP, KAZALD1, KBTBD12, KCNA2, KCNA5, KCNA7, KCND3, KCNJ12, KIAA1755, KIF2A, KIF3B, KITLG, KLF12, KLF5, KLHDC3, KLHL13, KLHL29, KLHL31, KLHL33, KREMEN1, L2HGDH, LACC1, LAMA4, LAMB3, LAPTM4B, LAPTM5, LCP1, LDAF1, LDB3, LDHD, LDLR, LDLRAD3, LDLRAD4, LGALS3BP, LGALSL, LGMN, LIAS, LIMCH1, LIMK1, LMCD1, LMOD1, LMOD2, LMOD3, LONRF2, LONRF3, LOXL2, LPL, LRP10, LRRC20, LRRC38, LRRC39, LRRC59, LSP1, LTBP4, LTBR, LUM, LYPLAL1, LYRM7, LYVE1, LYZ, MAGED1, MAGI1, MAMLD1, MAMSTR, MAN1A1, MAN1C1, MAN2B1, MAOA, MAOB, MAP3K14, MAP3K6, MASP1, MATN2, MB, MBNL3, MDFIC, MDH1, MED15, MEF2C, MEOX1, MEOX2, MEST, MFAP4, MFAP5, MFN2, MGST1, MGST3, MICAL2, MICAL3, MIEF2, MIMS1, MLLT3, MMP14, MN1, MOB3A, MPC1, MPP7, MPPED2, MRC2, MROH8, MSR1, MSS51, MT1X, MX1, MYADM, MYBPC1, MYBPC2, MYH10, MYH14, MYH2, MYH6, MYH7, MYH7B, MYL1, MYL11, MYL12A, MYL2, MYL3, MYL6B, MYLK2, MYLK3, MYO1F, MYO9B, MYOC, MYOM1, MYOM2, MYOT, MYOZ1, MYOZ2, MYOZ3, NABP1, NAGLU, NCKAP1L, NDUFA1, NDUFA10, NDUFA9, NDUFAB1, NDUFB10, NDUFB3, NDUFB7, NDUFC1, NDUFS1, NDUFS4, NDUFS7, NDUFS8, NEK10, NFIX, NID1, NID2, NINL, NIPAL3, NIPSNAP2, NIPSNAP3B, NKAIN1, NKAIN2, NLRX1, NME4, NMRK2, NNMT, NNT, NOS1, NPHP1, NQO1, NR3C2, NR4A1, NR4A3, NRAP, NREP, NRP1, NT5C2, NTN4, NUBPL, NUCKS1, NUDT6, NUPR1, NXPE3, OAF, ODF2, OLFML1, OLFML2A, OLFML2B, OSBPL3, OSBPL7, OSBPL8, OSGIN2, P2RY1, PABPC1, PAIP2B, PAK1, PARVG, PATJ, PCBD2, PCCB, PCDH12, PCOLCE, PCSK6, PCYOX1, PDE3B, PDE4B, PDE4DIP, PDE5A, PDE7B, PDGFB, PDK2, PDK4, PDLIM2, PDLIM4, PDLIM5, PDP1, PDZRN3, PER3, PERM1, PES1, PFKFB1, PFKP, PFN1, PGD, PHC2, PHKG1, PHLDA1, PHYH, PI16, PIK3C2B, PIK3R5, PIP4K2A, PKD1L1, PKIA, PKM, PLAC9, PLBD1, PLCB1, PLCL1, PLEKHG5, PLEKHM1, PLK2, PLN, PLOD3, PLXDC1, PLXNA4, PLXNB1, PLXNC1, PMEPA1, PNMA1, PNPLA4, POGLUT3, POMT2, PPA2, PPARG, PPARGC1B, PPIA, PPL, PPM1J, PPM1K, PPP1R16A, PPP1R3A, PPP1R3B, PPP1R3C, PPP2R3A, PPP3CB, PRDM5, PRELP, PRICKLE1, PRKAR1B, PRKAR2B, PRKCD, PRKCQ, PROSER3, PROX1, PRRG1, PRSS23, PRUNE2, PSMB10, PSTPIP2, PTER, PTGDS, PTGFRN, PTGR2, PTPA, PTPN4, PUM3, PYGL, PYGM, PYROXD2, QDPR, RAB3IP, RAB5C, RAB8B, RAPGEF3, RASD2, RASGRP3, RASL12, RASSF3, RASSF9, RBFOX2, RBL1, RBM24, RCAN1, RCSD1, REEP1, REEP2, RELB, REPS2, RETREG2, RFTN1, RFX2, RGS3, RHOB, RHOBTB1, RHOG, RNF144B, RNF150, RNF157, RNF215, ROGDI, RPGR, RPL3, RPL3L, RRP12, RSAD2, RSPO3, RTN4, RUNX1, RXRG, RYR3, S100A13, SAMD14, SAMHD1, SBK1, SCAMP2, SCARA3, SCN2B, SCN4B, SCP2, SCRN3, SCUBE2, SDHA, SDHB, SDHC, SEC14L5, SEC31B, SELENOM, SELENOW, SEMA3B, SEMA3C, SEMA5A, SEMA6C, SEMA6D, SERPINA1, SESN2, SFRP1, SFRP2, SFT2D2, SGCD, SGCG, SH3BP4, SH3KBP1, SHISA2, SIRPA, SIRT2, SIRT3, SIRT7, SKA2, SLC16A1, SLC16A10, SLC16A7, SLC1A5, SLC20A2, SLC25A1, SLC25A11, SLC25A12, SLC25A25, SLC25A30, SLC25A34, SLC25A36, SLC25A4, SLC25A40, SLC29A1, SLC2A11, SLC2A4RG, SLC2A5, SLC36A2, SLC38A1, SLC38A10, SLC39A11, SLC3A2, SLC41A1, SLC4A4, SLC4A7, SLC7A6, SLC8A1, SLC9A1, SLCO5A1, SLFN5, SLITRK4, SLN, SMAD7, SMAP2, SMCO1, SMIM30, SMOC2, SMPX, SMTNL1, SMYD1, SOAT1, SOD2, SOX9, SPON2, SRGAP3, SRPK3, SSC5D, SSPN, STAT5A, STK17B, SUCLA2, SUN2, SUOX, SYK, SYN2, SYNE1, SYNPO2L, SYTL2, TARBP1, TBC1D16, TCAP, TCEA3, TCEAL8, TCOF1, TEPSIN, TET1, TFE3, TFPI, TFRC, TGFB2, TGFB3, TGFBR3, TGIF1, THBD, THBS4, THSD4, THY1, TIMP4, TKT, TLN2, TMEM108, TMEM131L, TMEM143, TMEM144, TMEM182, TMEM214, TMEM37, TMEM38A, TMEM43, TMEM52, TMTC4, TNFRSF19, TNFRSF1A, TNNC1, TNNC2, TNNI1, TNNI2, TNNT1, TNNT3, TNXB, TOB1, TOP1MT, TP53, TP53INP2, TPI1, TPM1, TPM2, TPM3, TPPP3, TRAK1, TRIB1, TRIM11, TRIM26, TRIM56, TRIM63, TRIM7, TSC22D3, TSKU, TSPOAP1, TSPYL1, TSPYL2, TTC23, TTC3, TUBA1A, TUBA1B, TUBA1C, UBALD2, UBC, UCP3, UQCRB, UQCRC2, UQCRFS1, UQCRHL, USP6NL, VDAC1, VDAC3, VEGFB, VGLL2, VIPR2, VLDLR, VMP1, VSIG10, VSIG4, VWA7, VWA8, WDR62, WNT11, WSCD1, XIRP2, XPO4, ZBTB7B, ZDHHC11B, ZNF331, ZNF519, ZNF575, ZNF598, ZNF618, ZNF710, ZNF765, ZNF808, ZSCAN31, ZSWIM4
